Paper: PMC7926397
Gene lists read by software from the paper's tables and supplementary files (Rummagene). Names were converted to human gene symbols, whatever the organism studied; row order is not kept.

Column: ijms-22-02161.nxml--Biomarkers
Caption: PDIA3, as well as other ER stress-dependent highly soluble proteins, including CRELD2 and angiogenin (**Table 1**)  ER-associated biomarkers in rare kidney diseaseMANFERdj3DNAJB9PDIA3CRELD2Angiogenin
Genes (5): DNAJB11, DNAJB9, MANF, CRELD2, PDIA3
